Paper: PMC12780177
Gene lists read by software from the paper's tables and supplementary files (Rummagene). Names were converted to human gene symbols, whatever the organism studied; row order is not kept.

Column: 41598_2025_33087_MOESM3_ESM.xlsx-Sheet1-Gene
Genes (16): ETHE1 MMACHC ACAD8 PTS ACADS MCCC2 ASS1 ACADM MMUT CPT1A PCCB ETFDH LMBRD1 PAH MCCC1 IVD
